Gene lists read by software from the paper's tables and supplementary files (Rummagene). Names were converted to human gene symbols, whatever the organism studied; row order is not kept.

Genes (6): FOXO3, MYC, CCND3, PKN3, YWHAZ, COL6A2
Column: fphar-16-1584233.nxml-TABLE_2-Gene

Genes (20): PKN3, COL6A2, DKK1, PRIMPOL, PKP1, IMPDH2, TRIB1, CAMK2N1, EPB41L3, PIGV, POLD4, CTSV, MBIP, GSTM4, CANT1, YWHAZ, POLRMT, GNA12, SACK1F, KPRP
Column: DataSheet1.docx-0-Gene

Genes (19): RAPGEF5, SLC35A3, DNAAF10, TEAD3, SNX21, COX10, ASB1, EIF2AK3, FOXO3, GRAMD2A, ASNSD1, PLK4, DCLRE1C, MAP3K1, ZNF362, SPRTN, RAP1GAP, IPPK, FSIP2
Column: DataSheet1.docx-1-Gene

Paper: PMC12289626
